Source: Rummagene, which extracts columns of genes from supplementary tables. Genes are given as human symbols even where the study used another organism, and not in the table's order.

Genes (43): ADD1, APEH, APOE, ASIP, ATP5MC1, BLTP3A, BTNL2, C5, CALCRL, CCNL1, CCT6A, CFAP119, CKB, CKM, CPNE1, EFCAB13, EIF2S2, EIF6, F8, GALNT2, GID4, GRIA4, GRN, HLA-B, HLA-DQB1, HLA-DQB2, HSD17B12, MAP1LC3A, MEAF6, N4BP2L2, NDUFAF1, NOS3, RAI1, RBM5, RBM6, ROGDI, S100A13, SELE, STOM, UBA7, UBXN2A, UTP11, ZNF664
Column: 41525_2021_174_MOESM8_ESM.xlsx-Supplementary_Data_7-Unnamed_2
Caption: both APOE and S100A13 levels are under the regulatory impact of a methylation site (cg133**7**)  Supplementary Data 7

Genes (16): ASIP, BLTP3A, CCNL1, CPNE1, DOK7, EIF6, GALNT2, HSD17B12, MAP1LC3A, N4BP2L2, NDUFAF1, RBM6, SELE, UBA7, WWP2, ZNF664
Column: 41525_2021_174_MOESM7_ESM.xlsx-Supplementary_Data_6-Unnamed_2
Caption: showed significant association (P < 0.05) following MR analysis is available in Supplementary Data **6**  Supplementary Data 6

Genes (10): HLA-B, HLA-C, HLA-DOB, HLA-DQB1, HLA-DQB2, HLA-DRB5, PRRC2A, SLC44A4, TAP2, TNXB
Column: 41525_2021_174_MOESM10_ESM.xlsx-Supplementary_Data_9-Unnamed_4
Caption: cg1**9**  Supplementary Data 9

Genes (42): ABO, ADD1, AKAP13, APOE, ARHGEF12, ATAD2B, BLTP3A, BSN, C5, CCNL1, CCT6A, CFB, CKM, CRHR1, DOK7, EFCAB13, EIF2S2, GALNT2, GID4, HLA-DOB, HLA-DQB1, HNF1A, HSD17B12, IP6K1, MAPT, MEAF6, NDUFAF1, NOS3, PIGU, PPL, PRKCZ, RAI1, RALY, RBM39, RBM5, RBM6, SF3A3, SLC35G2, SRCAP, TFPI, TMEM106B, WWP2
Column: 41525_2021_174_MOESM4_ESM.xlsx-Supplementary_Data_3-Unnamed_4
Caption: as well as to CAD per se after correction for multiple testing (Supplementary Data **3**)  Supplementary Data 3

Genes (47): ADD1, AKAP13, APEH, APOE, ASIP, ATP5MC1, BLTP3A, BTNL2, C12orf43, C5, CALCRL, CCNL1, CCT6A, CFAP119, CKB, CKM, CPNE1, DOK7, EFCAB13, EIF2S2, F8, GALNT2, GID4, GRIA4, GRN, HLA-B, HLA-DQB1, HLA-DQB2, HSD17B12, MAP1LC3A, MEAF6, N4BP2L2, NDUFAF1, NOS3, RAI1, RBM5, RBM6, ROGDI, S100A13, SELE, SLC35G2, STOM, UBA7, UBXN2A, UTP11, WWP2, ZNF664
Column: 41525_2021_174_MOESM4_ESM.xlsx-Supplementary_Data_3-Unnamed_12
Caption: as well as to CAD per se after correction for multiple testing (Supplementary Data **3**)  Supplementary Data 3

Paper: PMC7878768
